Paper: PMC7436979
Gene lists read by software from the paper's tables and supplementary files (Rummagene). Names were converted to human gene symbols, whatever the organism studied; row order is not kept.

Column: 12906_2020_3043_MOESM2_ESM.xlsx-Sheet1-Oral_ulcer_related_targets
Caption: A total of **2**  Additional file 2: Supplementary Table 2. The table of oral ulcer related targets
Genes (90): IL4, ITGAM, FCGR2A, MEN1, NLRP3, TP73, CR2, IL17C, NGF, MEFV, HRAS, PRDM12, ERAP1, CSF3, SMAD4, IL21, CORO1A, TP53, CDSN, IL6, CYP4V2, IL17F, IL12B, RNF31, PRKDC, TREH, CGB7, LMNA, RIPK1, SPAG7, TLR9, IL10, ALB, CDC73, PFKM, SLC6A8, RPL11, CGB8, HLA-DRB1, FAS, PBXIP1, IL1B, IL1RN, HLA-A, IKBKG, DKC1, HBB, TLR4, KLRC4, SLC22A5, CAT, STAT4, CCR1, VEGFA, EGF, CXCL8, PTN, TNF, IL2, CD79A, DCLRE1C, TP63, LEP, TNFAIP3, IFNG, IVL, LIFR, FOXP3, G6PC3, CD68, MUC7, LYZ, CBS, NTRK1, PLG, ELANE, F5, CYBB, IL12A, NOD2, SLC46A1, MTHFR, IL17A, TIRAP, SAMHD1, EDN1, MPO, PEPD, HLA-B, C4A

Column: 12906_2020_3043_MOESM1_ESM.xlsx-Each_compound_targets-Gene
Caption: targets were obtained for sixteen active components. Detailed information is described in Supplementary Table **1**  Additional file 1: Supplementary Table 1. The table of compound targets
Genes (267): MMP3, UGT1A6, COX5A, AR, ADORA3, SLC6A3, LOX, KDM4B, APOA1, PRSS1, PAH, EGFR, KMT2D, JUN, CA5A, ATXN3, KMT2C, PLA2G2A, ADRA2A, GRIK3, ALOX5, TYR, AKR1B15, KDM4C, HCAR3, SLC6A12, UGT1A1, CA14, PTPN6, CYP17A1, ADRA2B, ETS1, GABRA2, UGT1A3, KARS1, CYP1B1, CCL5, EGF, YARS2, CCL2, ABCB1, ADRA2C, GABRG3, CTNNB1, RELA, PRKCA, SLC16A10, PTK2, GABBR2, MGAM, MMP20, SLC16A2, CYP1A2, CYP1A1, SLC7A1, PC, CYP2C9, PTPN11, DYRK1A, PPARG, ODC1, CCND1, TAT, DBH, ABAT, SLC5A1, PRKCB, CYP3A4, PRKCQ, CYP2E1, CSNK2A1, CASP3, SLC22A4, CA2, PDGFRB, SETD2, CSNK2A3, GRIK1, NFE2L2, GRIN1, F3, ADORA1, IL6, NGF, SLC36A1, SLC1A7, UGT1A10, CACNB3, CYP2D6, GABRG1, TNF, CA5B, CDKN2B, SLC6A13, MMP2, KMT5A, PIM2, IL1B, SLC16A1, SLC6A1, MMP10, AOX1, VDR, MMP13, MBNL2, NADK2, HCAR2, MAOA, GABRG2, ADRB2, GABBR1, CA13, GSTM1, CDKN1B, SLC22A7, ITGAL, TPH2, LCK, PIM3, MBNL1, EGLN1, FLT3, ATXN2, SLC1A2, XDH, CPB2, CA3, SLC6A11, NR1H2, CYP2C19, PTPN1, SLC17A5, CAT, CACNA1D, DPP4, ABL1, GRIA2, CA12, SRC, NOS2, HMGCR, ALB, SLC2A4, CAMKMT, GAD2, ADRB1, CHRM1, NQO2, GABRA1, GABRA4, KDM4A, PPARA, CACNA2D1, UGT1A9, PLOD2, BCL2, HMOX1, CYP51A1, PRKCG, MMP1, AKR7A3, CSNK2A2, TPH1, UGT1A8, BAX, CYCS, MTHFR, PLOD3, MAPT, CA4, FAH, ANPEP, ALDH5A1, SLC6A6, SLC7A2, TP53, TYK2, LYZ, ACAT2, SOD2, CXCL2, KIT, FABP1, AKR1A1, CA9, MMP27, LYN, PLA2G6, CTRB1, COL2A1, NR1H3, DCT, EZH2, ENPEP, SLC1A6, SLC7A4, ATF6, DRD1, KMT2A, AASS, CA7, JAK2, TH, PLOD1, CASP1, HSD3B2, SLC3A1, ALDH3A2, SETD7, GABRB3, CA6, CA1, MAPK1, GAD1, PTGS1, MAPK3, EHMT2, SREBF2, HIF1A, YARS1, NOS3, PIM1, PEPD, NOX4, SLC7A3, TDP1, GATM, MMP9, RARA, NR1I2, GABRD, UGT1A5, SLC6A8, CPA6, PTK2B, GSTA5, CYP2A6, AKR1B10, MAOB, HCAR1, PTGS2, GABRA5, ACHE, PIK3R1, PRKCD, SYK, PRMT1, MBNL3, BTK, GABRA6, UGT1A7, CYP2C8, EGLN2, F2, GABRB1, SLC7A9, TYRP1, KMT2B, AKR1B1, SERPINB1, ADRA1A, EHMT1, UGT1A4, GABRA3, NQO1, SLC1A3, GABRB2

Column: 12906_2020_3043_MOESM1_ESM.xlsx-Total_compoud_targets-Gene_Targets
Caption: targets were obtained for sixteen active components. Detailed information is described in Supplementary Table **1**  Additional file 1: Supplementary Table 1. The table of compound targets
Genes (261): TYRP1, CA13, MBNL2, F3, UGT1A6, NOX4, PPARG, FABP1, ABL1, TAT, SLC1A7, GABRB3, SLC7A9, MBNL3, PLA2G6, AOX1, NGF, ABCB1, SLC36A1, JUN, GABBR2, KIT, AKR1B15, ADRA1A, GRIK2, SLC1A6, NFE2L2, ADORA1, SLC6A11, PTK2, HCAR1, CACNB3, BTK, PAH, ETS1, PRKCQ, UGT1A4, CAMKMT, CYP3A4, KMT2C, PEPD, TPH1, UGT1A1, ATXN2, PRKCB, AKR1B1, AASS, NQO2, CACNA1D, ODC1, SLC7A4, PTPN6, SLC6A12, SLC6A3, TPH2, PTPN11, GRIA2, AKR1A1, ADRA2C, CYP17A1, MAPK3, CA1, MAOA, CA2, KARS1, MMP13, HCAR2, SLC22A7, CA12, EGLN1, TNF, PRKCA, CASP1, CYP1A2, CYP2E1, ADRB1, KDM4A, SLC1A3, SLC16A1, LOX, CA5A, PLOD1, IL1B, SLC16A10, GABRA4, GABRG3, MMP2, CAT, GABBR1, MMP10, HMOX1, CCL5, GAD2, FLT3, SETD7, CYP2C19, PRSS1, CPB2, XDH, TDP1, SLC1A2, PC, ACAT2, SLC2A4, UGT1A5, PLOD2, LYN, ALDH5A1, HCAR3, SOD2, APOA1, MMP20, GABRA5, UGT1A3, DYRK1A, UGT1A10, SLC6A1, CSNK2A3, KMT5A, GABRB1, ATXN3, GSTM1, COX5A, JAK2, SLC22A4, SLC7A1, PTGS1, TYK2, MTHFR, EZH2, COL2A1, SRC, GABRG1, DPP4, PLA2G2A, PTK2B, NR1I2, NR1H2, CSNK2A2, MMP3, SLC6A13, YARS2, KMT2D, HIF1A, MMP1, CA14, LYZ, UGT1A9, ADRA2A, SLC16A2, CYP2D6, ATF6, TYR, TP53, SREBF2, ADRB2, NADK2, CXCL2, CASP3, MMP27, ADORA3, PIM1, CCND1, CACNA2D1, SLC17A5, SLC7A3, CYCS, GRIK3, KMT2A, CCL2, CA4, DCT, GRIN1, TH, SERPINB1, CA7, ALOX5, GABRA2, RARA, IL6, MAPT, NOS2, NOS3, GSTA5, BAX, AR, GRIK1, MMP9, CPA6, VDR, YARS1, UGT1A7, ADRA2B, EHMT2, FAH, PIK3R1, GATM, PRKCG, CYP2C9, CTRB1, RELA, SLC5A1, CA9, GABRG2, GABRD, CDKN2B, CYP51A1, GAD1, PIM3, CTNNB1, CYP1B1, SLC7A2, SLC6A6, GABRB2, DBH, CA3, PIM2, ITGAL, AKR1B10, CSNK2A1, EGFR, CYP2A6, LCK, SLC3A1, HMGCR, KDM4C, CA6, CDKN1B, SLC6A8, EGLN2, GABRA6, ALDH3A2, GABRA3, NR1H3, ENPEP, KDM4B, KMT2B, CYP1A1, AKR7A3, PLOD3, SETD2, MAPK1, PPARA, EGF, UGT1A8, SYK, PTPN1, PDGFRB, NQO1, MBNL1, EHMT1, BCL2, ANPEP, HSD3B2, CYP2C8, ABAT, PRKCD, ALB, MGAM, PTGS2, PRMT1
